Paper: PMC3766266 (part 31 of 105)
Gene lists read by software from the paper's tables and supplementary files (Rummagene). Names were converted to human gene symbols, whatever the organism studied; row order is not kept.

Column: 1476-4598-12-70-S6.xlsx-c2_all_v3_1_symbols_7ARACNE_FAe-ALDH9A1
Genes (1705): AARS1, AASS, ABCB1, ABCC3, ABCC6, ABHD12, ABHD15, ABHD3, ABLIM1, ACAA2, ACAD8, ACADM, ACAN, ACAP2, ACAT2, ACD, ACKR3, ACLY, ACP5, ACTB, ACTL6B, ACTN4, ACTR2, ACTR6, ACVR1C, ACY1, ADAM20, ADAR, ADCY1, ADCY3, ADCY6, ADCY7, ADCY8, ADD1, ADGRL2, ADH6, ADIPOQ, ADIPOR2, ADIRF, ADM, ADRB3, AEBP1, AEN, AFF4, AFG3L2, AFP, AGO2, AGPAT1, AHCY, AHNAK, AIRIM, AJUBA, AK1, AK2, AKAP12, AKAP17A, AKAP8, AKIRIN1, AKR1C2, AKR7A3, ALCAM, ALDH1A1, ALDH1A2, ALDH3A2, ALDH4A1, ALDH7A1, ALDOA, ALDOC, ALG10B, ALMS1, ALYREF, AMHR2, AMN1, AMPH, ANAPC1, ANGPT1, ANGPT2, ANKRD13D, ANKRD27, ANKRD52, ANXA2, ANXA4, AOC3, AP1S1, AP1S3, AP3B1, APAF1, APBA2, APC, APEX1, APOBEC3B, APOE, APOF, APOH, APP, APRT, AQP5, AQR, AR, AREG, ARF4, ARFIP1, ARHGAP18, ARHGAP5, ARHGDIB, ARHGEF37, ARHGEF4, ARL6IP1, ARL8A, ARRDC1, ARSA, ASAH2B, ASL, ASNS, ASPH, ASPM, ASS1, ATG10, ATP1A2, ATP2A1, ATP2A3, ATP5ME, ATP5PB, ATP5PF, ATP6V0B, ATP6V1B2, ATP6V1E1, ATP6V1F, ATP7A, ATR, ATXN10, ATXN7, AURKA, AVEN, AXL, B3GNT4, B4GALT6, BAMBI, BAX, BBOF1, BBS12, BBX, BCL11A, BCL2L1, BCL7A, BCLAF3, BGLAP, BHLHE23, BHLHE40, BICD2, BID, BIRC2, BLCAP, BLNK, BLVRA, BMP2K, BMP6, BMPER, BOC, BOK, BPGM, BRF2, BSG, BSX, BTRC, BUB1B, BZW1, C16orf89, C1QA, C1QBP, C1QC, C1S, C2CD4A, C3, C4BPB, C5AR1, C5orf34, C8B, CA10, CA12, CA4, CAB39, CABIN1, CACNA1A, CACNA1E, CACNG4, CALCA, CALCOCO1, CALCR, CALCRL, CALD1, CALM3, CALML5, CAPN7, CAPZA2, CARD10, CASP3, CASP6, CASP7, CASP8, CASP9, CAV3, CAVIN1, CAVIN3, CBLC, CBR1, CCBE1, CCDC107, CCDC121, CCDC163, CCDC169, CCDC38, CCDC69, CCDC88A, CCK, CCL2, CCL23, CCL24, CCL3, CCN1, CCNA2, CCNB1IP1, CCNB2, CCND1, CCND2, CCNE2, CCNH, CCNI, CCR7, CCT4, CCZ1, CD2, CD24, CD3D, CD3G, CD4, CD40LG, CD44, CD47, CD74, CD80, CD8B, CD9, CDC123, CDC20, CDC25A, CDC25C, CDC27, CDC42EP3, CDC45, CDC6, CDC73, CDCA2, CDCA8, CDH17, CDIN1, CDK1, CDK14, CDK4, CDK5R2, CDKN1A, CDKN1B, CDKN1C, CDKN3, CDO1, CDX4, CEBPA, CEBPD, CEBPG, CELA3A, CEP295, CEP70, CERS6, CFP, CGAS, CHCHD2, CHFR, CHGB, CHKA, CHML, CHRM2, CHRM4, CHRNG, CHST15, CHST2, CHSY3, CIDEC, CIMAP3, CIP2A, CKB, CKMT1B, CKS1B, CLCF1, CLCN6, CLDN16, CLDN6, CLDN9, CLEC16A, CLNS1A, CLOCK, CLSTN1, CLU, CLXN, CMC2, CNEP1R1, CNOT10, CNTNAP2, COBL, COL11A2, COL14A1, COL1A2, COL21A1, COL24A1, COL4A5, COL4A6, COL6A1, COL6A2, COL7A1, COL8A2, COPS5, COQ8A, CORIN, COTL1, COX6A2, COX7A2L, COX8A, COXFA4, CP, CPLANE1, CPN2, CPNE7, CRH, CRIP1, CRISP2, CRKL, CRLF3, CRTC3, CRY1, CS, CSDC2, CSDE1, CSF1R, CSF2, CSF3, CSGALNACT2, CSK, CSN2, CSNK1A1, CSRP1, CSRP3, CST6, CSTA, CSTPP1, CTBP2, CTDSPL2, CTHRC1, CTNS, CTSH, CUTA, CX3CL1, CXCL1, CXCL14, CXCL2, CXCL5, CXCL8, CXCR4, CYB561, CYB5A, CYB5R3, CYCS, CYLC1, CYLD, CYP26C1, CYP27B1, CYP2C19, CYP2F1, CYP4A11, CYP4F3, CYP7B1, CYRIA, CYTH1, CYTIP, DAAM1, DAG1, DAPK2, DCLRE1B, DCX, DDIT3, DDR1, DDX10, DDX19A, DDX52, DENND2D, DENND4B, DENR, DEPDC1, DGCR6, DGKQ, DHFR, DHRS3, DHX33, DIABLO, DIRAS1, DLX2, DMAC2, DMGDH, DMKN, DMXL1, DMXL2, DNAJA2, DNAJA4, DNAJB2, DNAJB5, DNAJC10, DNASE2B, DNM1, DNM3, DOK1, DOK5, DPH3, DPP7, DPPA3, DRAM1, DRD2, DST, DTL, DTX3L, DUSP1, DUSP14, DUSP2, DUSP22, DUSP5, DUSP6, DYNC1I1, DYNLL1, E2F3, E2F5, EBAG9, EBPL, ECHS1, EDEM1, EDN2, EDNRA, EDNRB, EEF1A1, EFCAB6, EFEMP1, EFHD1, EFNA1, EFNA3, EFNB1, EFS, EFTUD2, EGFL7, EGFR, EGLN3, EGR2, EIF1B, EIF2AK3, EIF2S1, EIF3A, EIF4A3, EIF4B, EIF4EBP1, ELF3, ELK3, ELOVL7, EMP1, EMSY, ENC1, ENDOD1, ENOX1, ENTPD3, EOMES, EPCAM, EPHB4, EPO, EPYC, ERCC5, ERG, ERH, ERICH1, ERP44, ESAM, ESRRA, ESYT1, ETF1, ETFBKMT, ETFDH, ETNK1, ETS2, ETV7, EXOC6, EXOSC2, EXOSC9, EYA1, EYA2, EYA4, EZR, FAAP20, FABP4, FADS1, FADS2, FAM110B, FAM117B, FAM169A, FAM3C, FAM76B, FANCA, FAS, FASTK, FBP1, FBP2, FBXL7, FBXO3, FBXO9, FCRL2, FDFT1, FERRY3, FEV, FEZ2, FEZF1, FGF18, FH, FHL1, FIP1L1, FITM2, FJX1, FKBP5, FLAD1, FLNB, FLT3LG, FMO3, FN1, FOS, FOXD3, FOXE1, FOXK2, FOXN3, FOXO3, FPR2, FRAT2, FST, FSTL1, FUT1, FXYD2, FZD1, FZD2, FZD5, FZR1, G0S2, G3BP1, G6PD, GABARAPL1, GABBR1, GABRA3, GABRB1, GADD45A, GADD45B, GAL, GALNT1, GAMT, GAPVD1, GART, GAS6, GAST, GATA2, GBP3, GBP7, GCA, GCGR, GCHFR, GCNT2, GCSAM, GCSH, GDF15, GDI1, GET3, GGCX, GGT7, GHITM, GHR, GIGYF2, GJA1, GJB1, GJC1, GLCCI1, GLI2, GLI3, GLS, GLTP, GLUD1, GLUD2, GM2A, GMIP, GNAI2, GNB3, GNG12, GNG13, GNG8, GNPDA1, GNPTAB, GOLGA4, GOLIM4, GPAT4, GPC5, GPCPD1, GPD1, GPM6A, GPN1, GPRASP3, GPRC5B, GPSM2, GPX1, GRB14, GRIA2, GRIK2, GRK4, GRK5, GRP, GSK3A, GSN, GSS, GSTA1, GSTA4, GSTM1, GSTM4, GTF2H1, GTF2H4, GTPBP6, GUK1, GYG1, H2AC11, H2AC20, H2AX, H2BC14, H2BC15, H2BC26, H3C11, H4C12, H4C3, H4C4, H4C8, HAAO, HACD1, HACL1, HAGH, HAT1, HAUS5, HBEGF, HBP1, HDAC1, HDAC11, HELZ2, HERPUD1, HEXA, HEXB, HHLA2, HIBADH, HIC2, HIGD1A, HIP1R, HIVEP3, HLA-B, HLA-DMB, HLA-DPB1, HLA-DQB1, HLA-DRB1, HLA-DRB5, HMGA2, HMGB1, HMGB3, HMGCL, HMGCS1, HMGN5, HMMR, HNRNPC, HNRNPH2, HOOK1, HOXA9, HOXC6, HPGD, HPRT1, HRAS, HS3ST2, HSD17B11, HSD17B8, HSF2, HSP90AA1, HSPA14, HSPA4, HSPA6, HSPB1, HSPH1, HTRA3, HYAL2, IBTK, ICAM1, ICMT, ID2, IDH2, IDI1, IDS, IER2, IER3, IFI30, IFIT3, IFNA1, IFNA2, IFNE, IFRD2, IFT74, IGF1, IGF1R, IGFBP2, IGFBP4, IGFBP5, IGFBP6, IL12A, IL13, IL13RA2, IL15RA, IL18RAP, IL1A, IL21R, IL2RA, IL2RG, IL5, IL6R, IL7, INHBA, INPP4B, INPP5A, INPP5D, INPP5F, IQGAP1, IQGAP3, IRF4, IRF9, IRGQ, IRS1, ISCU, ISG15, ISG20, ISL1, ISYNA1, ITGA10, ITGA2B, ITGA3, ITGA5, ITGA6, ITGA8, ITGAM, ITGAV, ITGB3, ITIH1, ITIH5, ITM2A, ITSN2, JAK1, JAK2, JAML, JKAMP, JMJD8, JRKL, JTB, JUND, KAT2B, KBTBD11, KCNAB1, KCNJ11, KCNJ4, KCNK10, KCNK3, KCNK6, KCTD10, KCTD11, KDM4B, KDM5A, KGD4, KHDRBS1, KIAA0040, KIAA1549L, KIF11, KIF13B, KIF2C, KLF4, KLF7, KLF9, KLHDC9, KLHL40, KLHL41, KLK3, KLKB1, KLRK1, KNL1, KPNA4, KPNB1, KRAS, KRT12, KRT14, KRT18, KRT24, KRTAP15-1, KSR1, LAMA5, LAMB3, LAMC1, LAMP3, LARGE1, LARS2, LATS2, LBR, LCE3C, LCK, LCN2, LDHA, LDHAL6B, LETMD1, LGMN, LIF, LIG1, LILRA1, LILRB1, LIMD2, LIMS1, LIPG, LIPH, LITAF, LMNB1, LMO2, LMTK1, LPCAT3, LPP, LRP8, LRPPRC, LRRC8C, LRRK2, LRRN1, LSM5, LTBP1, LTBP4, LUC7L3, LXN, LY6G6C, LYL1, LYN, LYVE1, M6PR, MACF1, MAD2L1BP, MADD, MAFA, MAFB, MAFK, MAL2, MAML1, MAML2, MAN1A1, MAN1C1, MAOA, MAP1LC3B, MAP2K1, MAP2K2, MAP2K3, MAP2K4, MAP3K7, MAP3K8, MAP4K1, MAP9, MAPK1, MAPK14, MAPK3, MAPK6, MAPK8, MAPK9, MAPKAPK2, MARCHF2, MARCHF3, MARCHF9, MARK2, MAST4, MATK, MATN2, MBNL2, MBNL3, MBTPS1, MCL1, MCM5, MCM6, MCRIP1, MCTP2, MDFIC, MDM2, MDM4, MDN1, MECOM, MECP2, MED13L, MED6, MEIS1, MEOX2, MET, METAP2, METRN, METTL3, METTL4, MEX3C, MFAP3, MFSD12, MGARP, MIA3, MICAL1, MICB, MIS18BP1, MISO1, MITF, MKRN1, MLIP, MLPH, MLXIP, MLYCD, MMD, MMP1, MMP16, MMP9, MN1, MNS1, MNT, MPEG1, MPG, MPHOSPH10, MPV17, MRE11, MRPL23, MRPL4, MRPS11, MS4A6A, MSH2, MSLN, MSN, MSX2, MT1F, MT2A, MTMR4, MTMR6, MTRFR, MTUS1, MUSTN1, MXRA7, MYBL2, MYC, MYCBP2, MYD88, MYEF2, MYL11, MYLK, MYO6, MYO9B, MYOF, NAB2, NAE1, NAMPT, NAT1, NBAS, NCAPD3, NCBP1, NCDN, NCF4, NCOA3, NCR3, NDEL1, NDRG1, NDUFA2, NDUFA9, NDUFB8, NDUFC1, NDUFC2, NEFH, NEFL, NELL2, NEMP1, NES, NFATC1, NFATC2, NFATC3, NFIB, NFIL3, NFIX, NFKB2, NFKBIA, NFKBIB, NFKBIE, NFKBIZ, NFYC, NGF, NGFR, NHLH1, NHLRC1, NHLRC3, NID2, NINJ2, NIPA2, NISCH, NLRP1, NME2, NMT1, NNMT, NOG, NOLC1, NOP56, NOTCH3, NPAS2, NPBWR1, NQO1, NR3C1, NR4A1, NREP, NRG4, NRIP1, NRK, NRSN1, NSD2, NSG1, NT5E, NT5M, NTM, NTRK2, NUBPL, NUCB2, NUF2, NUP107, NUP35, NUP37, NUP58, NUP88, NXT2, OASL, OAZ3, ODAM, OGFR, OLFML2A, OLIG1, OPTN, OR51B5, OR52J3, OR6B1, ORAI3, ORC5, OXCT1, P4HA1, PA2G4, PACRGL, PAK5, PALM2AKAP2, PANK1, PANK3, PAPPA, PARD6A, PARN, PARP1, PARP12, PARVA, PBLD, PBX1, PBX3, PCDHB15, PCLAF, PCNA, PCP4, PCSK5, PDE10A, PDE1A, PDE3A, PDE4D, PDGFA, PDGFD, PDHX, PDK2, PDK4, PDP1, PDS5B, PDZD2, PDZK1, PDZK1IP1, PEBP1, PECAM1, PEG10, PENK, PERP, PEX11A, PEX11B, PFDN4, PFDN5, PFKFB3, PFKM, PFN1, PGAM1, PGAP1, PGC, PHACTR2, PHB2, PHEX, PHF11, PHOSPHO1, PI3, PIAS2, PIEZO1, PIK3AP1, PIK3C3, PIK3CA, PIK3CG, PIK3R1, PIK3R2, PIK3R3, PIP4K2A, PIP5K1C, PKHD1L1, PKIB, PKIG, PKM, PKN2, PKN3, PKP2, PLA2G4E, PLAT, PLBD1, PLCB2, PLCG2, PLCZ1, PLD3, PLEK2, PLEKHH1, PLEKHO1, PLIN1, PLIN2, PLIN4, PLK1, PLOD2, PLPBP, PLPP3, PLS1, PLS3, PLTP, PMAIP1, PMP2, PNN, PNP, PNPLA6, PNRC1, POFUT2, POLA1, POLD1, POLD2, POLH, POLR1C, POLR1F, POLR2D, POLR2F, POLR2I, POLR2J, POLR2K, POLR2L, PON2, PORCN, POSTN, POU2F1, POU4F1, PPIG, PPM1G, PPP1R12A, PPP1R13B, PPP1R14B, PPP1R15A, PPP1R3C, PPP2CA, PPP2R1A, PPP2R5B, PPP3CA, PRDM1, PRDM16, PRDX2, PREPL, PRF1, PRIM2, PRKAA1, PRKACA, PRKACG, PRKAG1, PRKCD, PRKCG, PRKCH, PRKCI, PRKCZ, PRKDC, PRLHR, PRM1, PROS1, PRPF38A, PRPF4, PRUNE2, PSAP, PSIP1, PSMA3, PSMA5, PSMB2, PSMB4, PSMB6, PSMB9, PSMC1, PSMC2, PSMC3IP, PSMC4, PSMC5, PSMC6, PSMD10, PSMD11, PSMD2, PSMD6, PSME1, PSME2, PTCH1, PTEN, PTGDS, PTGER2, PTGER4, PTGES3, PTGIR, PTGS2, PTK2, PTMA, PTPN20, PTPN9, PTPRF, PTPRJ, PTPRM, PTX4, PXDC1, PYY, QDPR, RAB11FIP5, RAB12, RAB13, RAB25, RAB31, RAB32, RAB36, RAB4A, RABEP2, RAC1, RAC2, RAD1, RAD50, RAD54L2, RAG1, RALGDS, RALGPS2, RANBP6, RAP1GAP, RAP1GAP2, RASA4, RASGRF2, RASIP1, RB1, RBBP8, RBBP9, RBL1, RBM10, RBMX, RBPJ, RCE1, RCL1, RDH5, REC8, RECQL5, RELA, RETREG1, REXO2, RFC1, RFNG, RGCC, RGMB, RGS10, RGS17, RGS2, RGS4, RHOF, RHOG, RIPK2, RIPK4, RIPOR2, RLN3, RMI1, RMND5B, RNASE3, RNASE4, RNF125, ROM1, RPA2, RPA3, RPF1, RPGR, RPL12, RPL13A, RPL17, RPL18, RPL19, RPL21, RPL22, RPL26L1, RPL27A, RPL29, RPL36, RPL39, RPN1, RPP25, RPS13, RPS14, RPS2, RPS24, RPS27A, RPS28, RPS3A, RPS6KA1, RPS6KA3, RPS6KB1, RRAD, RRBP1, RRM2, RSPO2, RSRP1, RUNX1T1, RYBP, RYR3, S100A9, SACK1D, SACK1F, SACS, SALL2, SBNO2, SCD, SCGB1D2, SCLY, SCRG1, SCRN1, SCTR, SCYL1, SDR16C5, SEC14L1, SEC24D, SECISBP2, SEMA3D, SEMA3E, SEMA4B, SEMA7A, SENP6, SEPTIN1, SEPTIN11, SEPTIN6, SEPTIN7, SERBP1, SERPINA4, SERPINB2, SERPINE1, SERPINF2, SERPINH1, SERPINI1, SESN2, SETD3, SETD7, SF1, SF3A1, SFI1, SFMBT1, SFMBT2, SFN, SGCB, SGCD, SGMS2, SGO2, SGPP2, SH2B2, SH3GLB1, SHC1, SHC3, SHMT2, SIPA1, SKAP1, SLC16A1, SLC16A14, SLC16A3, SLC16A4, SLC18A1, SLC19A2, SLC1A4, SLC1A5, SLC20A1, SLC22A16, SLC22A2, SLC22A4, SLC23A1, SLC23A2, SLC25A17, SLC25A44, SLC26A2, SLC27A2, SLC29A2, SLC2A1, SLC2A4, SLC33A1, SLC35B1, SLC35F2, SLC38A2, SLC39A14, SLC40A1, SLC5A1, SLC5A6, SLC60A1, SLC7A1, SLC7A11, SLC7A8, SLCO4C1, SLIT1, SMAD2, SMAD7, SMARCA2, SMARCC1, SMC2, SMIM3, SMU1, SMUG1, SMURF2, SMYD2, SNAP23, SNRPA1, SNRPF, SNTN, SNX4, SOAT1, SOCS2, SOCS3, SOD2, SORBS1, SORT1, SOX10, SOX2, SOX4, SP2, SPAG5, SPAG9, SPAST, SPIB, SPINK1, SPINT4, SPRR2B, SPTAN1, SPTBN2, SREBF1, SRF, SRSF1, SRSF3, SRXN1, SS18, SSBP1, SSH3, SSR1, ST3GAL6, ST6GALNAC2, ST6GALNAC4, STAMBPL1, STAP2, STAT1, STAT5B, STAU2, STC1, STC2, STIP1, STMN1, STMN3, STOML2, STON2, STRN3, STX2, STX3, STX6, SULF1, SULT4A1, SUMF2, SUN2, SUSD4, SV2A, SV2B, SYBU, SYK, SYNCRIP, SYTL2, TAB2, TACSTD2, TAF1D, TAF3, TAF9B, TAGLN2, TAL1, TAOK1, TAPBPL, TARDBP, TAS2R10, TBC1D1, TBC1D13, TBC1D24, TBC1D9, TBK1, TBL1XR1, TBX1, TBX5, TCEA1, TCFL5, TCP1, TCTA, TEAD3, TEAD4, TES, TESC, TEX261, TFAP2C, TFCP2L1, TFEC, TFF2, TFPI, TFR2, TGFB1, TGFB2, TGFB3, TGFBI, TGFBR1, TGFBR3, TGFBRAP1, TGIF1, THAP12, THBD, THBS1, THBS2, THBS3, THY1, TIA1, TIAM1, TIAM2, TIE1, TIMP1, TIMP2, TIMP3, TK1, TKTL1, TLR2, TLR9, TM4SF1, TMBIM6, TMED5, TMEM161A, TMEM245, TMEM37, TMPRSS11A, TMPRSS11E, TMSB4X, TMT1A, TNFRSF10B, TNFRSF10C, TNFRSF17, TNFRSF9, TNNI2, TNP1, TNP2, TNPO2, TOM1L1, TOX, TP53I11, TPD52, TPD52L1, TPM1, TPM3, TPM4, TPX2, TRAF6, TRAPPC6A, TREX1, TRIM2, TRIP11, TRO, TRPC6, TRPM5, TRPV2, TSGA10, TSLP, TSN, TSNAX, TSPAN4, TST, TTC27, TTC39A, TTC7B, TTC9B, TTK, TTYH2, TUBA1A, TUBA1B, TUBA1C, TUBA4A, TUBB2B, TUBB4A, TUBB6, TUBGCP3, TWF1, TWSG1, TXNIP, UACA, UAP1, UBA1, UBA5, UBA52, UBA7, UBE2C, UBE2I, UBE2L6, UBE2O, UBR2, UFSP2, UGCG, UGT1A6, UGT2B10, UGT2B15, UGT2B17, ULK3, UMPS, UNC5B, UPP1, UQCC1, UQCRC1, USF1, USP11, USP14, USP31, UTP4, UTS2, VAMP3, VCAM1, VDAC2, VEGFA, VIL1, VIPR2, VKORC1, VNN1, VPS28, VWDE, VWF, WASF2, WASL, WBP1L, WDR62, WDR77, WNT11, WNT2, WNT6, WNT8A, WSB1, WWP2, WWTR1, XAF1, XBP1, XCL1, XG, XRCC1, XRCC5, XRCC6, XRN1, YBX1, YBX3, YIPF6, YLPM1, YOD1, YWHAB, YWHAG, YWHAQ, ZBTB17, ZBTB25, ZBTB35, ZBTB7A, ZC3H13, ZC3HAV1L, ZDHHC5, ZFHX4, ZFP90, ZFPM1, ZFX, ZFYVE1, ZIK1, ZNF22, ZNF318, ZNF367, ZNF438, ZNF462, ZNF570, ZNF573, ZNF585A, ZNF804A, ZZEF1

Column: 1476-4598-12-70-S6.xlsx-c2_all_v3_1_symbols_7ARACNE_FAe-ALDH3A2
Genes (1659): A2M, AASS, ABAT, ACAA2, ACADL, ACADS, ACADSB, ACO2, ACOT7, ACRV1, ACSL4, ACSL6, ACSS1, ACTC1, ACTL6A, ACTL6B, ADAM23, ADAM28, ADCY8, ADCY9, ADGRA2, ADGRF1, ADGRG3, ADH1C, ADIPOQ, ADM, ADORA2A, ADRA2A, ADSL, AFAP1L2, AFP, AGA, AGBL2, AGER, AGO2, AGPAT3, AGPAT4, AGT, AK2, AKAP13, AKR1C1, AKR1C3, AKR7A2, AKT1S1, AKT3, ALCAM, ALDH1A2, ALDH1L1, ALDH2, ALDH9A1, AMHR2, ANAPC10, ANGPTL2, ANKLE1, ANKRD1, ANO1, ANOS1, ANP32A, ANXA2, ANXA3, ANXA5, AOC3, AOX1, AP1M2, AP2S1, AP3D1, APBB2, APC2, APLP2, APOB, APOC1, APOC2, APOD, APP, AQP1, AQP3, AQP4, AQP7, AR, ARAP2, ARFGAP1, ARG2, ARHGAP10, ARHGDIA, ARHGDIB, ARHGEF2, ARHGEF6, ARHGEF9, ARID3A, ARL14, ARL2BP, ARL3, ARL4C, ARL6IP5, ARL8B, ARLN, ARMCX2, ARPC2, ARPC5L, ARSK, ASPH, ASPN, ASS1, ATF5, ATF6B, ATG9B, ATL1, ATP2A2, ATP2C2, ATP5MC1, ATP6AP1, ATP6V0C, ATP6V0D2, ATP6V1A, ATP6V1B2, ATP8B4, ATRX, AURKB, AUTS2, AZGP1, B3GALNT1, B3GNT7, B4GALT1, B4GALT6, BAG2, BAGE, BAIAP2, BBC3, BCAR3, BCKDHB, BCL10, BCL2L2, BCL6, BCL7B, BCO2, BDKRB2, BDNF, BDP1, BEST1, BET1, BEX2, BEX3, BIK, BIN1, BIRC3, BMERB1, BMP2, BMP4, BMP6, BNIP3, BOP1, BPI, BRCA1, BRDT, BTN3A2, BUB1, BZW2, C11orf58, C14orf93, C1QB, C1RL, C2CD2L, C2orf68, C3, C5, C5AR1, C5orf15, C8orf33, CA12, CACNA1S, CACNG4, CALB1, CALML3, CALR, CAMK1D, CAMK2A, CAMK2B, CAMK2D, CANX, CAPN3, CARD8, CASP8, CAV2, CAV3, CBFB, CCAR1, CCDC22, CCDC88B, CCDC88C, CCDC9, CCL13, CCN2, CCN5, CCNA1, CCNA2, CCND1, CCND2, CCND3, CCNE1, CCNG2, CCNI, CCNK, CCT2, CD109, CD177, CD1B, CD22, CD247, CD34, CD36, CD4, CD40, CD44, CD48, CD58, CD6, CD69, CD79B, CD81, CD83, CD8A, CD8B, CD9, CD99, CDA, CDC20, CDC25C, CDC26, CDC42EP4, CDC45, CDC5L, CDC6, CDCA3, CDCA4, CDCA5, CDCA8, CDH1, CDH11, CDH4, CDHR2, CDK1, CDK2AP1, CDK5R1, CDKN1A, CDKN2C, CDKN3, CDS1, CDT1, CEACAM7, CELF3, CENPA, CENPU, CEP57, CEP70, CEP89, CERT1, CES2, CETP, CFAP95, CFI, CFLAR, CHAC1, CHD3, CHDH, CHGA, CHKB, CHML, CHRDL1, CHRNB1, CHST7, CKB, CKMT2, CKS2, CLDN2, CLDN23, CLEC4C, CLEC5A, CLIC3, CLTB, CLU, CMC2, CMPK2, CNN2, CNN3, CNOT2, CNOT8, CNR2, COIL, COL11A1, COL17A1, COL25A1, COL4A1, COL4A5, COL4A6, COL5A2, COL6A2, COL7A1, COMMD3, CORO1C, COTL1, COX11, COX7A1, COX7A2L, CP, CPT1A, CRABP1, CRACR2A, CRAT, CREB1, CRHR2, CRIP2, CRISP2, CRK, CRKL, CRLF1, CRYAB, CRYGA, CSF2RB, CSH1, CSK, CSRNP1, CSTB, CSTF3, CTBP2, CTBS, CTH, CTLA4, CTSB, CTSC, CTSD, CTSE, CTSH, CTSL, CTTN, CTTNBP2, CUX1, CXADR, CXCL1, CXCL10, CXCL12, CXCL17, CXCL3, CXCL5, CXCL8, CXCR4, CYCS, CYP1A2, CYP4A22, CYP51A1, DAB2IP, DBI, DCK, DCLK1, DCT, DCTD, DDIT4, DDO, DDX39B, DEFA1, DEFB4A, DENND4A, DEPP1, DES, DEXI, DFFA, DIDO1, DIRAS2, DLC1, DLG1, DLG5, DMPK, DMRT1, DNA2, DNAAF10, DNAJB11, DNAJB9, DNAJC4, DNASE1L1, DNER, DNM1, DNM2, DOCK10, DOCK3, DOK2, DOK4, DRD1, DSG3, DSP, DSTN, DUSP10, DUSP2, DUSP4, DUSP6, DUSP8, DVL3, DYNAP, DYNC1LI2, E2F3, E4F1, EBP, EDARADD, EDN2, EDNRA, EEF1B2, EEIG1, EFCAB14, EFEMP1, EFS, EGFLAM, EGFR, EGR2, EHBP1L1, EHHADH, EID2, EIF1, EIF1AX, EIF2D, EIF2S1, EIF3B, EIF3H, EIF4A1, EIF4EBP2, ELAC1, ELF4, ELK3, ELOC, ELP5, EMC8, EME1, EMILIN1, EMP2, ENC1, ENG, ENO2, EP300, EPAS1, EPHA3, EPHA7, EPHB3, EPHX2, EPS15, ERAP2, ERBB3, ERCC5, ERRFI1, ERVMER34-1, ESM1, ESR1, ESYT1, ETNK1, ETS1, EVI2A, EVPL, EXOSC10, EXT1, EZH2, F2R, F8A1, FAAH, FABP3, FABP4, FABP5, FAM111B, FAM135A, FAM171B, FAM217B, FAM32A, FAM3C, FAM50A, FANCA, FANCG, FANCI, FAS, FASN, FBN1, FBXL12, FBXO32, FBXW12, FCER2, FCGR2A, FCGRT, FCN1, FEN1, FEZ1, FEZ2, FGF17, FGF3, FGF7, FGFR1, FGFR2, FGFR4, FGL1, FGR, FIGN, FIRRM, FKBP10, FLRT3, FN1, FOS, FOSL2, FOXG1, FOXM1, FOXN3, FOXO4, FOXP4, FPGS, FPR3, FRAT2, FRG1, FRMD4B, FRZB, FSCN1, FUT4, FXR1, FYB2, FZD10, FZD6, G0S2, G3BP1, GABBR2, GABRB2, GABRG2, GALNT1, GALNT14, GALNT18, GALNT6, GAS6, GATA1, GATA2, GBP1, GCH1, GCLC, GCM2, GCNT3, GDPD1, GEM, GEMIN2, GEMIN4, GEMIN5, GET1, GFAP, GFRA2, GGT5, GGTLC1, GHSR, GJB2, GLCCI1, GLI3, GLIPR1, GLRA1, GLRB, GLS, GLS2, GM2A, GMCL1, GMFG, GNAI1, GNAQ, GNAS, GNAT1, GNB4, GNB5, GNE, GNG11, GNG3, GNRH1, GNS, GOLGA7, GOT1, GPATCH2, GPATCH4, GPCPD1, GPLD1, GPM6A, GPR137B, GPR20, GPR37, GPR6, GPT, GPX2, GPX3, GPX7, GRAP, GRB2, GRK3, GSDME, GSK3B, GSTM3, GSTO2, GTF2A1, GTF2H2, GUCY1A1, GYG2, GYPC, GYS1, H2AC11, H2AC25, H2AZ1, H2BC13, H2BC14, H2BC21, H3C10, H3C7, H4C11, H4C2, H4C6, HACD3, HACL2, HADH, HAP1, HBP1, HCK, HCLS1, HDLBP, HEG1, HELLS, HERC3, HERC4, HGD, HJURP, HJV, HLA-DMA, HLA-DQA1, HLA-DQB1, HLA-DRB1, HLA-F, HLA-G, HMBS, HMG20B, HMGA1, HMGB2, HMGCLL1, HMGCS1, HMGXB4, HNMT, HNRNPK, HNRNPL, HNRNPLL, HOXA1, HOXA5, HOXA7, HOXA9, HOXD11, HRAS, HS3ST1, HSD11B1, HSP90AA1, HSP90B1, HSPA13, HSPA1B, HSPB2, HSPB8, HSPD1, HSPE1, IBTK, ICAM1, ID2, IDE, IDH1, IDH3B, IDS, IER3, IER5, IFI35, IFI44L, IFI6, IFIT1, IFIT3, IFNA2, IFNA4, IFNA6, IFNG, IFNGR1, IGBP1, IGF2, IGF2BP2, IGFBP1, IGFBP2, IGFBP3, IGFBP4, IGFBP6, IGFBP7, IGSF6, IL11, IL15RA, IL18R1, IL1A, IL1B, IL1R2, IL1RAP, IL1RN, IL24, IL2RA, IL4I1, IL4R, IL6, IL6ST, IL7R, IMPA1, INPP1, INPP5D, INPP5E, INSR, IQGAP3, IRF3, IRF9, IRGM, ISCA1, ISG15, ISG20L2, ISL1, ISYNA1, ITGA1, ITGA10, ITGA2, ITGA2B, ITGAL, ITGB3, ITIH1, ITK, ITM2A, ITPA, ITPKB, ITPR1, ITPR2, JADE2, JADE3, JAGN1, JAK2, JMJD8, JPT1, JUN, JUNB, KANK4, KCNIP3, KCNJ5, KCNS3, KCTD1, KDM4B, KDR, KERA, KIAA0930, KIAA1143, KIAA1755, KIF11, KIF21B, KIF4A, KIFAP3, KIFC3, KITLG, KLF1, KLF12, KLF2, KLF5, KLF6, KLF8, KLHDC1, KLHL20, KLHL27, KLHL32, KLRC1, KPLCE, KPNA2, KRT10, KRT14, KRT20, KRT35, KRT8, LAMB1, LAMB2, LAMB3, LAMP1, LAPTM4B, LASP1, LATS2, LCLAT1, LCP1, LGALS1, LGMN, LHX2, LILRB3, LIMA1, LIN54, LIN7C, LIPA, LIPC, LMAN2, LMNB2, LMO2, LMO4, LONP2, LONRF2, LOX, LPA, LPIN1, LPL, LRP1, LRP1B, LRP2, LRPAP1, LRRC2, LRRC41, LRRFIP1, LRRK2, LSM14A, LST1, LTA, LTBP1, LTO1, LYPD6, LYST, LYZ, M6PR, MACF1, MAD1L1, MAGEA9, MAGED1, MAGEH1, MAMLD1, MAOA, MAP2, MAP2K1, MAP2K2, MAP2K3, MAP2K6, MAP3K1, MAP3K14, MAP3K3, MAP3K5, MAP4K1, MAPK11, MAPK3, MAPK8, MAPK9, MAPRE3, MARCKS, MAST2, MASTL, MATK, MAZ, MBD2, MBD3L2, MBNL2, MC3R, MCCC2, MCL1, MCM2, MCM4, MCM6, MDFI, MDFIC, MDM2, ME1, ME2, MECOM, MED7, MEF2C, MELK, MEOX1, MEST, MFAP4, MFGE8, MFNG, MGP, MICA, MICAL1, MICAL2, MICB, MIDEAS, MIF4GD, MKI67, MLEC, MLLT10, MLLT3, MLPH, MLX, MLXIP, MMP10, MMP11, MMP14, MOB3A, MOGAT2, MOGS, MORF4L2, MPEG1, MPHOSPH10, MPZL2, MRM3, MRPL13, MRPL27, MRPL4, MRPS12, MRPS34, MRS2, MS4A3, MSMO1, MSN, MT1G, MT1H, MT1X, MT2A, MT3, MTA3, MTARC2, MTFR1, MTG1, MTHFD1, MTHFD1L, MTMR7, MVB12B, MYBBP1A, MYBL2, MYCBP, MYCT1, MYD88, MYL10, MYL6, MYOG, N4BP2L2, NAPA, NAPB, NAPG, NASP, NCAM1, NCAN, NCAPH, NCBP2, NCK1, NCKAP1L, NCKAP5, NCOA1, NCOR1, NDN, NDUFA3, NDUFB9, NDUFS1, NDUFV3, NECTIN4, NEDD8, NEK2, NELFE, NEU1, NEUROD1, NEUROD6, NEUROG1, NEXN, NFATC1, NFATC2, NFE2, NFKB1, NFKBIA, NFKBIB, NFU1, NFYA, NFYC, NGF, NHP2, NIBAN1, NKX2-8, NLN, NLRC4, NME4, NMRK1, NMT1, NMU, NNAT, NNT, NOAZFP, NOB1, NOL7, NOP10, NOP53, NOP56, NPBWR2, NPPC, NPR3, NPTX1, NQO1, NR0B2, NR2C1, NR2F1, NR4A1, NR6A1, NRF1, NRGN, NRIP3, NRN1, NRXN2, NSA2, NSG1, NT5C3A, NT5E, NTF3, NTN1, NTRK2, NUCB2, NUCKS1, NUFIP1, NUFIP2, NUP205, NUP50, NUP85, NUP93, NUPR1, NUSAP1, NXPH3, OBSCN, OCLN, OCRL, OFD1, OLFML3, OPLAH, OPN3, OPTC, OR10H2, OR10J5, OR2F2, OR51L1, OR52E2, OSBPL1A, OSBPL3, OSCAR, OSMR, OTC, OTOP1, OTX2, OXCT1, OXER1, OXTR, P2RX5, P2RY14, P4HA3, P4HB, PABPC1L, PABPC5, PAFAH1B1, PAGE1, PAK5, PAM, PAMR1, PAOX, PARD3, PARK7, PARP12, PARP2, PATL1, PAWR, PCBP1, PCDH7, PCGF2, PCID2, PCK1, PCLAF, PCNA, PCNX2, PCOLCE, PCYT1B, PDE1B, PDE6A, PDE7A, PDGFA, PDGFC, PDGFD, PDHA1, PDLIM3, PDZK1, PEG10, PEMT, PER2, PERP, PES1, PEX11A, PFKFB3, PFKFB4, PGD, PGF, PGPEP1, PHACTR2, PHKA1, PHKG2, PHLDA3, PHYH, PIDD1, PIK3C3, PIK3CB, PIK3CG, PIK3R1, PIK3R2, PIK3R5, PIM1, PIM2, PIP5K1A, PIPOX, PIWIL4, PKLR, PKM, PLA2G4C, PLA2G5, PLAAT3, PLAC8, PLAGL1, PLCB1, PLCE1, PLD3, PLEKHA5, PLK1, PLK2, PLN, PLPBP, PLS1, PLSCR1, PLXNA1, PLXNA2, PLXNA4, PM20D2, PNKP, PNN, PNOC, PNP, POLA2, POLD2, POLD3, POLDIP2, POLE2, POLG, POLG2, POLR2C, POLR2E, POLR2K, POLR2L, POM121, POM121L12, POP5, POU2AF1, PPIB, PPM1A, PPP1CA, PPP1R18, PPP1R1B, PPP1R2, PPP1R3C, PPP2CA, PPP2CB, PPP2R1B, PRC1, PRDM2, PREX2, PRKACB, PRKAR1A, PRKCB, PRKCD, PRKCQ, PRKX, PROC, PROS1, PRP4K, PRPF40A, PRPH, PRSS23, PSEN2, PSMA1, PSMA4, PSMA6, PSMB10, PSMB5, PSMB7, PSMB8, PSMC2, PSMC3, PSMC5, PSMC6, PSMD11, PSMD12, PSMD3, PSME2, PSMF1, PTBP1, PTCH1, PTEN, PTGER4, PTGES, PTH1R, PTK2B, PTP4A1, PTPN20, PTPN4, PTPN6, PTPN7, PTPRC, PTPRCAP, PTPRM, PTPRR, PUM1, PURG, PUS1, PYGB, QRFPR, QTGAL, QTRT2, RAB10, RAB11A, RAB2B, RAB30, RAB3GAP2, RAB3IP, RAB4A, RAB5A, RAB7A, RAB8B, RAD21, RAD23A, RAD51, RAD51AP1, RAD51C, RAD54L, RAF1, RAG2, RALB, RALY, RAMP2, RAN, RANBP1, RAP1A, RAP1GDS1, RARB, RASA4, RASGRP2, RASGRP3, RASL11B, RASSF2, RBBP4, RBM14, RBM15B, RBMS1, RBPJ, RBX1, RCBTB2, RDH10, RECQL, RETNLB, RETSAT, REXO2, RFC3, RFC4, RGL2, RGS16, RHOA, RHOD, RICTOR, RILPL2, RIPK1, RNASE4, RNASE6, RND1, RNF113A, RNF128, RNF145, RNF149, RNF8, RNPS1, ROBO2, ROBO4, RPA1, RPIA, RPL13, RPL19, RPL21, RPL23A, RPL28, RPL31, RPL36AL, RPLP0, RPN2, RPS14, RPS15, RPS17, RPS19, RPS27A, RPS29, RPS3A, RPS6KA2, RPS6KA6, RPS6KB1, RPS6KB2, RPS8, RPTOR, RRBP1, RRM1, RRM2, RRS1, RSL24D1, RSPO4, RTCA, RUNX1T1, S100A10, S100A6, SACK1G, SACS, SALL1, SALL4, SAMD4A, SAMD9L, SAMSN1, SAP18, SAP30, SARDH, SAT1, SCAMP1, SCCPDH, SCD, SCD5, SCHIP1, SDCBP, SDHA, SDHC, SEC14L1, SEC16A, SEC61A2, SEC61B, SEC61G, SEH1L, SELENOI, SELP, SELPLG, SEMA4A, SEMA4D, SEMA6A, SEMA6C, SERPINB1, SERPINB2, SERPINB5, SERPINE1, SERPINE2, SERPING1, SF3A2, SFN, SFPQ, SGCB, SGCD, SGK1, SGMS1, SGO2, SH2B2, SH2D2A, SHH, SIRPA, SIX3, SKIC3, SKP2, SLC16A2, SLC16A6, SLC18A2, SLC1A4, SLC1A5, SLC1A6, SLC20A1, SLC22A3, SLC25A24, SLC25A6, SLC2A11, SLC2A3, SLC2A6, SLC31A1, SLC35A3, SLC35E3, SLC35F2, SLC37A4, SLC39A14, SLC39A4, SLC39A6, SLC43A1, SLC44A1, SLC46A3, SLC4A8, SLC5A2, SLC5A3, SLC6A6, SLC7A1, SLC9A3, SLC9A6, SLCO3A1, SLF2, SLITRK2, SMAD4, SMARCA1, SMARCA2, SMCO4, SMPD1, SMPDL3B, SNAI2, SNF8, SNIP1, SNRPC, SNX1, SNX3, SNX5, SOCS3, SOD2, SOS1, SOSTDC1, SP100, SPDEF, SPDL1, SPHK1, SPHK2, SPOCK1, SPOCK3, SPP1, SPPL3, SPRED1, SPTLC2, SRC, SRF, SRGN, SRI, SRRT, SRSF1, SRSF7, SRY, SS18, SSBP2, SSBP3, SSPN, SSR2, SST, ST3GAL1, STARD13, STAT1, STAT2, STAT5A, STAT5B, STC1, STING1, STIP1, STK24, STK3, STK4, STMN1, STX6, STX7, SULT1E1, SUPT3H, SUPT6H, SV2B, SVEP1, SYNJ2, SYT1, SYT11, SYT17, TAB2, TAF1, TAF10, TAF12, TAF1D, TAF7L, TAGLN2, TAP1, TAS2R31, TBC1D15, TBC1D8, TBL1X, TBL1XR1, TBXA2R, TCEAL3, TCEAL9, TCF7L1, TDO2, TENM1, TENT4A, TENT4B, TENT5C, TERF1, TES, TFAP2A, TFAP2B, TFB2M, TFDP1, TFPI2, TGFB2, TGFB3, TGFBR3, TGM3, THBD, THBS2, THBS3, TIFA, TIMELESS, TIMP3, TINF2, TIPIN, TK1, TLR2, TLR3, TLR4, TLR7, TLR8, TM4SF1, TMBIM1, TMBIM6, TMC6, TMCO4, TMED3, TMEM106B, TMEM106C, TMEM158, TMEM256, TMEM38B, TMEM40, TMEM47, TMPRSS2, TMSB10, TNFAIP2, TNFAIP3, TNFAIP8, TNFRSF14, TNNC1, TNNT3, TNRC6B, TOB1, TOB2, TOM1L1, TOMM40, TOMM5, TOP1, TOP2A, TOP6BL, TOR1AIP1, TOR3A, TP53, TPD52L1, TPI1, TPM2, TPM4, TPR, TPRG1L, TPST2, TRAF1, TRAF3, TRAF3IP3, TRAF5, TRAF6, TRAP1, TRAPPC1, TRAPPC12, TRH, TRHDE, TRIB1, TRIB3, TRIM10, TRIM47, TSC22D1, TSKU, TSLIG3A, TSPAN33, TSPAN5, TSPAN6, TTC3, TUBA1A, TUBA4A, TUBB3, TUBG1, TUG1, TULP3, TWF2, TXK, TXN, TXNIP, TYROBP, UAP1L1, UBA3, UBA52, UBA6, UBD, UBE2C, UBE2N, UBE2T, UBXN1, UBXN2A, UCHL3, UCK1, UCP2, UGCG, UGT2A1, UGT2B15, UGT2B4, UGT2B7, ULK2, UNC5D, UPK3B, URB1, URI1, USP11, USP28, USP34, USP9X, UTP15, UTS2B, UXS1, VAMP3, VAMP8, VAT1, VCAM1, VCAN, VDAC1, VDAC3, VDR, VIPR2, VMA21, VNN1, VPREB3, VPS28, VPS37B, VPS9D1, VTCN1, VWA5A, WARS1, WDR18, WDR20, WNT2, WNT2B, WNT4, WNT6, WNT7B, WNT9A, XPOT, XRCC3, XRCC6, YARS2, YBX1, YKT6, YPEL2, YTHDF1, ZBTB10, ZC3H15, ZCCHC13, ZFAND5, ZFP30, ZFP36L2, ZFPM1, ZFR, ZFYVE16, ZFYVE9, ZMYM6, ZNF132, ZNF146, ZNF205, ZNF215, ZNF274, ZNF329, ZNF410, ZNF443, ZNF454, ZNF516, ZNF529, ZNF667, ZNF746, ZNF75D, ZNF76, ZNRF3
